Paper: PMC7011053
Source: Rummagene, which extracts columns of genes from supplementary tables. Genes are given as human symbols even where the study used another organism, and not in the table's order.

Column: GHFBB-12-S44.nxml--Target_Gene
Caption: hub features of target genes with the details of hub genes properties presented in **Table 2**  The list of target genes of down-regulated miRNAs detected by miRanda source, CluePedia. Kappa Score:0.6 was considered for analysisRABGAP1HSPB11WDR45CBWD1GJC1SEP-8DDAH2UCHL5AVPR2TM2D1
Genes (9): AVPR2 DDAH2 GJC1 IFT25 RABGAP1 TM2D1 UCHL5 WDR45 ZNG1A
